Source: Rummagene, which extracts columns of genes from supplementary tables. Genes are given as human symbols even where the study used another organism, and not in the table's order.

Genes (25): AFAP1L2, AUTS2, CAMK2D, CHST11, CUX1, CYP2E1, DGKZ, DLL1, GPNMB, GRIPAP1, IRS2, MOSPD1, MYC, NEUROG2, NKX2-5, NOS1AP, NRN1, POU3F2, WNT1, WNT10A, WNT2, WNT2B, WNT7B, ZNF217, ZNF267
Column: 10020_2022_Article_593.nxml--Gene
Caption: significant differentially methylated CpGs belonging either to intergenic or intragenic regions (Bahado-Singh et al. 202**1**)  The most important differentially methylated genes in ASD-Placenta with predictive or pathways relevance valueNOS1APWNT2BWNT10ACAMK2DNEUROG2NKX2-5DLL1POU3F2NRN1AUTS2CUX1WNT2GPNMBMYCCYP2E1AFAP1L2DGKZCHST11WNT1IRS2ZNF267ZNF217NHIPWNT7BGRIPAP1MOSPD1

Paper: PMC9843962
